Paper: PMC10813504
Gene lists read by software from the paper's tables and supplementary files (Rummagene). Names were converted to human gene symbols, whatever the organism studied; row order is not kept.

Column: biomolecules-14-00025.nxml-Table_1-Gene
Genes (24): ACAN, ACTB, CASP3, CASP8, COL10A1, COL1A1, COL2A1, CXCL8, IL6, ITGB1, LAMA1, MMP1, MMP13, MMP3, PRG4, RUNX2, RUNX3, SOD3, SOX6, SOX9, SPP1, TGFB1, TUBB, VIM
